Source: Rummagene, which extracts columns of genes from supplementary tables. Genes are given as human symbols even where the study used another organism, and not in the table's order.

Genes (12): CD68, UPP1, TFEB, MCOLN1, CTSA, ASAH1, VPS35, ATP6V1B2, SQSTM1, PPARGC1A, GALNS, CTSB
Column: jbm-8-1-e143-s002.xlsx-TechReps-OnewayANOVA-Unnamed_1; jbm-8-1-e143-s002.xlsx-TechReps-OnewayANOVA-Unnamed_11; jbm-8-1-e143-s002.xlsx-TechReps-OnewayANOVA-Unnamed_22; jbm-8-1-e143-s002.xlsx-TechReps-OnewayANOVA-Unnamed_32; jbm-8-1-e143-s002.xlsx-BioReps-OnewayANOVA-Unnamed_1; and 4 more
Caption: **File S1**  File S1. Statistical analyses and time and cost estimates

Paper: PMC7884849
